Source: Rummagene, which extracts columns of genes from supplementary tables. Genes are given as human symbols even where the study used another organism, and not in the table's order.

Genes (518): PUS10 MECOM ARID3B DHRS13 RNASEH1 NEK3 VPS4B GCC2 KLHL27 PPFIBP2 SPNS3 CDT1 TBCB IFI30 RPS3 RPL27A TMEM33 SLC12A8 TMEM185A GULP1 PEX7 POLDIP3 EIF4G3 TOGARAM1 CC2D2A BMPER PTPMT1 FICD PSEN1 INPPL1 MLF1 CDK12 PIK3CB THOC7 POLE3 VPS33A BAG1 GNAL TPP2 AHCTF1 HEMK2 METTL25B UBE2J2 GID8 KXD1 SLC6A15 ANGPT1 SLC8B1 SLC22A15 WDR49 UGGT2 ICMT NALCN DNAJC21 AK1 ARL6IP5 SRSF7 ZFYVE21 DNAAF10 GSTO2 MYL7 SNAPIN TPTE2 ANGPTL2 RSPH9 GCK STX1A F13B SLC35D3 PHETA1 OSBPL9 LYAR ACAD11 HARS1 GAL3ST3 GIT2 MYH3 CARM1 DMRT2 RPL13A SPAG16 SLC1A2 FIGN FKBP9 BTBD7 KDM8 MPP7 ADAMTS9 ZCRB1 MASP1 RET TUT4 H1-0 NCK2 MARF1 POLR1D EIF1AX FAHD2A KDM4B CTSA PRPSAP2 ZFAND5 AQP3 SPAG17 KMT5A PPA2 KIAA1586 FABP6 RAB28 GOSR1 CSNK1A1 CLYBL AK2 TAF3 RECQL5 LRRC9 SIRT3 MICU2 RALBP1 PRKAG1 RAB3C GGT7 HMBOX1 MED10 CSTF2 ARRDC3 JRKL MBTPS2 HAL IRF6 TM9SF1 EARS2 STYXL1 CNOT1 FUBP1 TIAL1 NSUN7 DGAT2 DNAJA3 FEZ2 LPCAT3 RAP1B BNIP1 TRAF3 CERS3 SMC4 GBA1 KDM2A TYMS SRRD TRAPPC8 ADGRD2 PRKRA SLC20A2 MRM2 CABIN1 FNBP1 GTF3A BACH2 RTCA PRKACB YIF1B ACER3 CELF1 EP300 SEMA6A MUC6 AIFM3 TEP1 PCGF1 SCP2 UBXN7 TRIM24 SIGIRR SSX2IP DNAAF3 IMP4 DTYMK ORAI2 IQCE PRICKLE2 CCDC22 NSMCE2 CKM MRPL45 RPS27A GATB ELP4 TTC33 PLEKHA8 EDIL3 STYK1 SLC10A7 ABCB9 DIRAS2 FOXA2 GALT PPP1R16B UBE2A ADGRV1 BTBD17 CDC50A LMF2 SPHK2 CTSF RCE1 PLEKHM2 CES5A TMEM86A ISOC2 GPSM2 NLRP2 SEL1L3 ANKRD7 ANK2 PEX14 ST7 RNASEK B4GALT3 SCN8A COP1 PITPNC1 CRIPT ASCC1 NFKBIA CAMK2D GSTM4 RPL12 ETFB TBC1D2B RELN TIMP3 FRMD8 PRSS37 SAMHD1 PCYT2 TIMM10B PIP4K2A ABCB11 GJA10 INO80 BPTF MVP ABCC1 TAB1 RTF2 RNF122 ARK2C PSTK SSTR2 USP53 NDUFAF3 MFSD6L PTPRH MRM1 LDB2 TMEM68 NR6A1 MGAT5 MDH1B SLC49A4 CLDN14 SRP54 AHI1 SRD5A3 NDUFAF7 DNTTIP1 GTF2E1 APEX2 TPK1 ECI2 RPL3 ASCC2 MEAF6 AGPAT3 NCS1 OSTF1 ZMYM1 SHC1 PLK3 ARHGAP32 MGLL COPG2 PDRG1 ACSS3 CASZ1 IFT57 TRAP1 ERCC4 PUF60 MYCBP2 COL12A1 DAPK1 GTF2B ZBTB35 MEST NUBPL NCSTN PHLDB1 DLG5 ENPP4 COQ9 MSL2 MMP2 VPS13B PPCS PSMC3 RAD51C ATAT1 GTF2IRD2 MPV17 FUT9 USP21 RALA SLC16A4 PLXNA4 NGDN OAT EDF1 TMEM53 EPS15 NOC3L PNPLA8 FRYL UPP1 EEF1D ZMAT5 TNXB ATP5F1D PPP2R1A HID1 CCM2 SLC13A3 HSPA5 FSTL4 SPAG7 DMXL1 DECR2 GLA ARHGAP19 ANAPC10 KLHL2 ISOC1 TUB LSG1 WFS1 ING5 SLC49A3 CLNS1A CREB1 NT5C2 EIF2AK3 CHST1 TADA2B ATF3 YPEL5 MRPL48 TBC1D1 IQCH NDUFA13 UCHL5 MAEA PGM2 TNPO1 TBP SVEP1 RBM7 PCNP UBXN6 MRPS2 TMEM254 KCNN2 SNRPC TMEM143 PLA2G1B BCORL1 DPP8 AHCY SEL1L TCTN2 HAAO MARK2 PTK2 RNF13 TTN ASPM FCN3 PSMC5 CCDC134 MTTP METTL6 TYW3 PABPC4 GGA3 MYO9B VDAC1 FUCA2 PTPRJ TSTD1 AASDHPPT NUDCD3 PRKDC PHIP PIR OPN4 KLF5 WIPI2 FIBCD1 PI15 ALG12 PPP1CC FIP1L1 TANC2 CDC14A TNC PIGB PRMT5 FLOT2 JMJD6 KBTBD3 DNAJC9 SRPK2 STX16 IFT88 CNR1 DNAJB2 SLC25A25 SLIT2 NOXRED1 TRAPPC4 CKAP5 MECP2 EFTUD2 TBL1XR1 GOSR2 PHEX SOX10 PCBP3 CFAP65 PSPH PPP1R10 TENT4B SUN1 ABT1 DNAI3 MIX23 TBX18 TOX4 HTR1A DNAL1 MED7 SFPQ RSU1 TIMELESS SAMD8 SLC38A5 CCNA2 AFDN FGF13 DSP NT5C3A TMEM135 FIS1 SREK1 FAM184A PSTPIP1 ADGRG1 TLCD4 RNASEH2A SMAD2 RNF180 GPM6B CBS GUK1 BBOF1 GART GOLPH3 HSP90B1 RNF20 UNC5D ALG11 CYFIP2 ERMP1 HIBADH MCTS1 LCMT1 FAT4 MCM7 RNF11 ITIH2 CLIP4 RGS19 TMPO PSMA4 DRAM2 USP6NL GTF2H4 DNAAF19 PPAN KIF2A TM7SF3 CCDC74A FUS EIF2AK4 GK5 RAB11FIP2 TRAPPC11 EPHX4 CHP1 SLC35B2 DYRK1A NDUFS4 SAP30BP EIF4G2 LIG3 DPP10 PTEN CLDN7
Column: 41598_2023_47429_MOESM2_ESM.xlsx-Supplemental_Table_14-Unnamed_23
Caption: on the previously estimated genome size of 602 Mb (± 173 Mb))22 (Supplemental Table **S1**)  Supplementary Tables

Genes (433): FTH1 CLTA PABPC1 ENKD1 PCGF5 RCC1 AS3MT VTI1B TMED10 WIPI1 UBFD1 NCS1 DGKH FBL TMEM236 XPO5 FABP6 SEC24C OGFOD3 SUV39H2 SLC20A2 MRPS28 ADTRP SLC25A48 NR6A1 MRPL55 RPS18 MME TLR6 VPS39 TSPAN15 SLC34A1 TMEM45A TMEM150B ACAT1 EXD2 GLRX2 RPL10 CARS2 CPB2 GNL2 KARS1 SIAH1 VASH1 RNF122 STAG1 PHRF1 PIGL SAC3D1 SLC46A1 PIPOX AGBL2 DDX27 PI15 CCN2 VRK1 GABARAPL2 EIF2AK4 TACO1 HEPH AKR7A2 MBNL3 DHX33 DNAJC15 DDX46 BPNT1 VBP1 FSCN1 KIF15 SLC13A3 CDK9 COPE GLIPR1 HEMK2 EMC3 NACAD TUBB MGST1 HTRA2 CABP4 AAMP INTS11 LRWD1 CBR1 MINPP1 SRF SELE NRM GAN PDXK DNAJC2 FIBCD1 TNXB SCHIP1 ZMYM1 CERS3 TMED4 PLSCR5 HOGA1 UGP2 SMYD3 RTN1 RET RSBN1 LIMK2 ZDHHC21 CUL1 SDS RSL24D1 ZC3H10 AGPS CTSA WASL H2AZ2 LDHD SLC23A2 CABIN1 PHOX2B TUBA1B HPCA CUBN RNASET2 HOOK1 ZNRD2 ARF6 SLC22A15 CIRSR MEIOB QRSL1 MTFMT SHE PSMB7 GDPGP1 DNAJB13 CLEC4A PCBD1 SCAND3 PYCR1 OTOGL PKD2 TMEM38B SAXO2 IFT81 NFE2L1 TXNDC16 PLA2G15 LMBRD1 PKP4 VPS45 SLCO4A1 CREB1 CIAO1 NRP1 POLR1C MB21D2 GDF5 GPN2 TNK1 ARHGAP45 PTPN3 NLRP3 CCNT2 TMEM41A TTLL10 NTN1 SFT2D3 EMG1 BBS7 DDX6 SOCS7 TADA2B PGM5 LRPAP1 PATJ SPIC PFN4 ROS1 SYF2 TLE4 MRPS2 CD82 ADGRG7 TUBGCP3 PARP2 SLC25A22 SPATA4 PITRM1 BAAT PICK1 AKR1A1 SAXO6 BRIX1 GALC SRRM1 SLBP SNRPC TNNI1 KATNAL2 GSTO2 GHSR SLC5A8 DRAP1 SLC25A16 STX1A PNP SEC11A LRRC63 MEF2A DCDC1 AGTPBP1 CNR2 MASP1 TTPA SIX6 CRLF3 MYLIP UBE3D CFH RWDD1 SGTA RPS27L ACOT11 TXNDC12 ATP1A1 PRDM9 CACNA1G TMED5 ASMTL RAP2B KRIT1 HAUS4 NAA50 COX11 TTI1 BAG3 EIF3K ACTA2 SELP PTRHD1 QSOX1 FUT7 NUDC SNX5 LRRC24 KRTCAP2 ATL3 ADAMTS3 FRMD4B TFB1M SRSF2 BRD3 CCDC178 SLC1A2 LRRC43 RAB2A DHX35 CR2 PPIB SLC6A14 TTC29 SLC71A1 GLO1 JMJD4 PTPRA TBC1D25 MTNR1A MCM7 YIPF3 TK1 CSMD1 TBP SEC61B KSR2 HYOU1 DNAH2 UCKL1 RASSF2 RAI14 ODAD4 FCHSD1 PCMT1 MRC2 MMP9 ANKMY2 ZWILCH PFKFB3 SAAL1 MST1R HAGH IQCH NAGK CERS1 GSTM4 HENMT1 RFX3 ZBTB8B PSMB8 WAPL VTI1A TMEM181 RAP1GAP2 PSAP PLOD2 BRCC3 ADAMTS9 SLC43A3 SDCBP CHEK2 GINS2 DHRS11 NUDT9 SUDS3 CNOT7 ARHGAP15 PRKRIP1 SEPSECS RAB34 GTF2H3 SUPT16H DCP2 ABCG2 TP53I11 GALNT7 MPC2 RAB12 GALNT1 SEC16A POLR2D CARF UNC13C OSCP1 DDX3X NFU1 PSMA3 AFG3L2 PIM1 HELQ ALG14 MYH3 PM20D2 MTMR2 PPP1CB SLC22A5 TNN PGAP3 CLDN14 TNNC1 MIA3 SLC12A4 ERAL1 HYAL4 HAND1 MAP3K7 CSAD SLC25A21 ZDHHC12 DCTN1 PTBP2 TENT4B ARMC7 YWHAQ TRMT2A SCAI RPS21 RHAG RAB7A PPP2R5D TUSC2 SFRP5 SLC44A1 MIER1 CUL2 WASHC4 MYO18A MROH1 RABL2A TRIM9 ANKS4B MYO1B MED4 NIPAL2 KTI12 CLHC1 ZER1 SNIP1 LEMD3 HNRNPA2B1 GPI CMTR1 TKT GAPDH RAD54L2 PECR LRRFIP2 ZFR SNRPB UPF3A LIPT1 AP3B2 PNPLA6 SLC35D1 CYP4V2 LRCH3 SLC25A4 XRCC5 SMPD1 PLA2G12A ECT2 PRDX1 GSTM3 RGS7 EFCAB11 HYPK SMC6 EEF2K FAM20B ADAMTSL3 SLC30A1 LETMD1 PEX7 IKBKE PGBD4 RPS23 HECA GALNT12 RSPH3 ASTL RASEF TNNT1 ABCB11 COL6A3 DNASE1 LIPG
Column: 41598_2023_47429_MOESM2_ESM.xlsx-Supplemental_Table_15-Unnamed_23
Caption: on the previously estimated genome size of 602 Mb (± 173 Mb))22 (Supplemental Table **S1**)  Supplementary Tables

Genes (169): MID1 EME1 PSMC1 GGH NDUFS1 SSH2 TUBGCP2 RELCH LINGO2 HABP2 B3GAT1 KEAP1 CTSB DIMT1 ARHGAP32 PREB NSUN6 HSPBAP1 ZFYVE19 PEX13 PGD SPCS3 ITGA1 DHDH ZNF704 ACER2 YBX1 CD207 STOM PASK SCAND3 LPAR3 CLDN2 ANO3 ARSB GOLGA1 AS3MT DNM1L FANCL BOLL ETNK2 CCDC42 PAPOLG TLK2 PPP2CA DEPTOR FDX2 ACYP1 ALYREF NKIRAS2 COQ4 STX5 RNF185 ANAPC2 BLVRB REXO4 EDIL3 CDT1 AK3 SLC25A15 SPCS2 PLA2G4A ATG3 CMIP SSTR2 FHIP1B SELENON PI15 THOC6 SPTBN1 TUBA1B MYF5 LRP2 RNF32 EML6 SNX27 OLA1 SLC31A2 DTWD1 GPR139 MRS2 DYNC1I2 SLC26A5 ELOVL7 MEMO1 AKR1A1 TNXB CACYBP DRAM2 SEPSECS TMEM106B QTRT2 CHAC1 RPL7 SCYL2 UQCC2 H3C13 METAP1D NICN1 SLC9A7 EEFSEC CERS1 AKR7A2 CAPZB SKIC8 RGS19 LPIN2 SEC63 BCL11B MRPL41 PTRH2 FRMD4B KRIT1 TIMP2 UBE2J2 SLC22A15 OTX2 SIRT6 THG1L RGN PSMG1 IFT54 NRBP1 TDP2 FAT4 HEXB WDR45B KIAA1958 MRPL30 RNF146 HYOU1 MRPL9 SYNJ1 ARL2BP EP300 NOP2 GBE1 TLR2 JAM3 TSPAN18 RASSF2 ANKRD66 CTNS ACOT9 TTLL10 SPEN CINP DHRS11 CLCA2 SLCO4A1 VIRMA ACOT13 ASB1 INO80C GPN1 TP63 SMG9 CR2 TAF8 UNK PLIN5 SPNS3 GABARAP SNRPD1 TDRD3 PEX16 CAPRIN1 PLAT XRCC6
Column: 41598_2023_47429_MOESM2_ESM.xlsx-Supplemental_Table_16-Unnamed_23
Caption: on the previously estimated genome size of 602 Mb (± 173 Mb))22 (Supplemental Table **S1**)  Supplementary Tables

Genes (206): OMG NLGN1 MYO1B TBX1 TRAIP MAP3K7 SHC1 CYP27B1 KIF26B UNC5B ASAH1 TLR2 MAEL NKX2-3 EIF2S2 NRXN3 PKD1L2 SNX9 HPGDS SHANK2 TUBA1B SLC49A3 TUBA1A DHCR7 NPC1 ENPP1 PABPC1L SLIT3 CCNT2 HSD3B7 CCN4 SMURF1 GRM3 CSK PLCG2 GHSR RPL17 SIK2 FKBP1B PIK3CB HCCS CELF1 SLC25A3 HSP90B1 KLF4 HSF2 EIF4E PKP4 GSK3A PCSK2 PARP1 MYCBP2 TBX20 KDM2A RNF14 FOXF1 WIPI2 FGFR2 CRIM1 TRRAP PLEKHA2 DCBLD2 LSG1 SIX4 TIMP3 KLHL12 TBP OPA1 TNR JUN EGR1 PTEN MAT1A KIF1B RASSF2 PPP1CC POU4F3 H2BC3 PRSS3 NOTCH2 STX1A KAT2A SNAI2 PLCB4 CACNA1C PKD2 ATP5PB SLIT2 NUDC CYCS FGF16 GSK3B MAP2K1 ITGB6 SLC9A2 PIK3R3 RGMB AP2A2 FGF13 GRB2 CD81 FGF4 SLITRK1 CACNA2D4 FGFR1 SIX6 WNT10A IGF2BP3 SERPIND1 FLT1 SLC22A5 TBXT DUSP16 FGFRL1 DDR2 CBX3 AGTR2 RPL10A SPTBN1 PRKAR1A CSMD3 CAMKK2 PDHA1 AVPR1A TENM2 NAV3 NT5C2 CYP4V2 AMPH SLC8A3 SPRY2 CCNK COL14A1 P4HA2 CCNB1IP1 RTF1 RPL8 FZD6 TBX3 G3BP2 CHEK1 TLR3 AMPD1 RPL22 HNF4A SLC25A4 RET ADGRL2 ACVR1C TMPRSS11D MBTD1 TCF7 RBM19 RTN1 PTCH1 SNRPC DNM1 WNT16 NRP1 PPAN FOXP2 FAT4 DNAJC2 FNBP1 ST7 TSFM ACTA2 PAX7 RHOA TPTE2 ARHGEF3 HSPA8 POR CREB3L4 NR4A2 HSPA5 SPAST FGF22 NOC3L FOXA2 GDF11 H3-3B NR5A2 PTK2 LRP2 FOXH1 TIMP2 ASCC1 SMAD2 CHMP6 MORF4L2 BAAT PUF60 CSPG4 CDC14A IGFALS PHOX2B IRX6 LPIN2 ABCC5 RERG CACTIN AVIL TRIT1 KRIT1 EPHA5
Column: 41598_2023_47429_MOESM2_ESM.xlsx-Supplemental_Table_17-Unnamed_23
Caption: on the previously estimated genome size of 602 Mb (± 173 Mb))22 (Supplemental Table **S1**)  Supplementary Tables

Genes (137): PIK3R1 RNF11 PLEKHA2 PRKAR1A SERPINA11 CDO1 CTRL PITX2 NR6A1 RERG TXN PLCD4 SLIT3 CYP27B1 SLC29A3 GPX4 PCSK2 FOXA2 TBX3 ABCC5 TIMP3 TXN2 GNRHR SHC1 FGFR1 BCO1 H3-3B GCNT1 HNF4A STX1A GDF11 EDIL3 DDO NR1D1 CSK PIK3R3 CPB2 EGR1 PTEN RHOQ SLIT2 ITGB6 SFTPD MMP2 IRS4 ACVR1C TBC1D1 JUN CACNA1C LPIN2 SIK2 SSTR2 SLC18A2 FGF22 SLCO4A1 GRB2 NUDC SLCO1C1 BAAT PLCB4 TLR3 NOTCH2 ACE SRD5A2 ENPP1 AQP4 GSTM4 EIF4E CA4 PLCG2 SOX30 REL ABCG2 CHST9 NPC1 IGSF10 PLA2G1B FZD4 SLC22A5 GSK3B PTH1R RAB8A SLC5A8 MAT1A CYP4B1 SLC9A2 NR5A2 GHSR CEACAM1 MAP2K1 SERPIND1 TNR GABRR1 TMPRSS9 MFGE8 CRHR1 PTCH1 TAGLN PLA2G4A PTK2 RNF14 FKBP1B GGH HSD3B7 POR SMAD2 CPLX2 RHOA VAMP3 RET PARP1 EPHA5 RPL8 WNT16 ASS1 AVPR1A KAT2A GNAT3 NR4A2 ACTA2 HCN1 TIMP4 TAT WNT10A MMP9 ABCB11 ANGPT1 PRKDC PIK3CB MELTF AGTR2 PAM TLR2 SRD5A3 PDE5A GSK3A PCSK7
Column: 41598_2023_47429_MOESM2_ESM.xlsx-Supplemental_Table_18-Unnamed_23
Caption: on the previously estimated genome size of 602 Mb (± 173 Mb))22 (Supplemental Table **S1**)  Supplementary Tables

Genes (27): SAT2 TSSK4 ODF2 SPATA22 SERPIND1 TDRD5 STPG2 HSPA8 ITGB6 DHRS13 GNAT3 NOTCH2 TRIM36 PCSK2 SPAG17 ITGA1 MFGE8 SERPINA11 EDIL3 DNM1 RNF38 ACE CREB3L4 TDRD1 ELSPBP1 SPATA17 CIMAP1D
Column: 41598_2023_47429_MOESM2_ESM.xlsx-Supplemental_Table_20-Unnamed_23
Caption: on the previously estimated genome size of 602 Mb (± 173 Mb))22 (Supplemental Table **S1**)  Supplementary Tables

Genes (2027): MMP17 FMNL3 GLIPR2 RXFP3 CDKL5 E2F8 CDK11B CLEC17A MYO16 FAT4 COG4 LZTS3 HNF1B SLC12A9 ORC5 RAB12 METTL16 RPL22 SPOPL PGBD1 ODC1 EML6 CLEC4E EVX1 DMRT2 TRIM71 JAM3 LAMC1 AMDHD1 CFAP184 PDE5A PLXNB2 POLA1 SUPT20H XPNPEP1 HNRNPA2B1 C4BPB PCDH19 DBR1 CECR2 PPIL6 EXO1 TCF7 USP32 RPS15A ADGRG6 TSPAN9 TRIM24 AVIL RPL24 PITPNB DHX15 APIP DUOXA2 MED12L LRR1 NOL8 ACP6 MTUS2 LPAR1 ACP2 CPSF4 PREX2 TGFBI ATAD2B CYP2R1 SEC24A RAB34 BBOF1 ARK2C UPF1 TOR1AIP2 ZNF622 UROC1 CIMIP2B LIPA CHERP ELOVL6 FKBP3 TMED5 ASNS FAM20B TYSND1 SESN1 IKBKE MCF2L RPS15 CSAD MSH5 TTC9B DNAH10 GSTK1 PORCN PSMG4 TPTE2 FHL2 ZW10 ATF2 FAM221A BCO1 HSPA4L MIDN AMBRA1 CSRP3 DDX3X ANKRD45 JAG1 SMARCB1 DNAJC21 MPHOSPH10 CYP27B1 NDUFS3 RPL23 ADRA2B CPB2 DNAJC2 TLX1 BCL3 CCZ1 IDH3A SLC31A2 AEBP2 TRAPPC10 RBM12B MASTL LRP2 PPAN UQCRB IMP4 ZFR CCDC88A TNPO1 FIBCD1 DNAH6 MYO9B LIPG ROPN1L AK2 IPO7 SUCLG1 KRIT1 MTTP MORN5 MARK3 TTPAL DDX51 AUH LIMK2 H2BC1 OTOGL CLXN MRPL11 IFI30 CHRNA1 DICER1 ARF6 ABCB11 SPON1 TPM1 WDR24 TEX14 PLEKHM2 RBMX DTX3L CCT6A SNRPD1 NUP42 SPATA22 LMBRD1 SRCAP CFAP44 ANLN DLX5 TNR ABAT ZC3H10 FBL TOX RPS10 SCHIP1 FER1L6 ARHGAP45 RAD1 SLC25A15 SOD2 SLC25A53 IL17C TADA2B HSP90AB1 ANKEF1 NSUN5 RPS8 SMC3 EVA1C DENND4C TBX20 RSPH14 SON FUT7 ELP6 PRICKLE2 LARGE1 WDR18 ZBED5 B4GALT5 CTSV TIMP2 VRTN ATP1A1 RASAL2 FABP2 TASOR WDR13 ABCD2 MGST1 FLVCR1 RSPH1 TFPI MAP2K6 AKAP17A ARID2 GRM3 ADGB RBM4B WRN PDHX FIP1L1 SEC16A CFAP52 ATP5MF POPDC2 GPATCH2 PTPN1 PWP2 ODAD4 USP10 TMEM107 EIF4G3 PARP2 MRTFA MYO1E MCM4 RIN2 SAXO2 PTPN12 APEX1 HSF2 PEX6 KBTBD4 RPRD2 GATA3 ASCL3 CFAP251 SLC25A3 PIGK FKBP7 CFAP43 KDM4C CAPRIN1 GALT ASB2 KIAA1586 TET1 METTL27 HAUS1 SLC35D4 CDC42BPB COL6A3 STON2 ANKUB1 PABPC1 KLHL30 SVEP1 RBBP7 TBX3 RPL9 NDUFA7 DNAI1 TTC27 HMBOX1 RNF25 MED13L FASTKD2 BTBD16 CTDP1 RNASEK WLS COL15A1 CLTA CFAP57 DNA2 PAX5 PCNX4 USP31 SPATS2 RET SLC22A4 TNPO3 EIF2AK4 MAP2K1 CHCHD3 ARAP3 TRAF3 EMC1 RPL7A KLHL40 ELOA METTL4 RACGAP1 FREM2 PGLS KATNIP LRP2BP AHCTF1 CISD2 UBA52 CLCA2 TSHZ1 TMPRSS9 DLG3 MEX3C STAT6 CHRNB1 DCP2 WDR43 DAZAP1 GDPD2 GEMIN4 FGF22 METAP2 NR6A1 TNNI1 ARHGAP21 MIS18BP1 SLC36A4 SLC35G1 ERICH2 RPL30 CDC27 STIP1 COX4I2 NF1 CLDN19 WDR44 IQCK SKIC8 RNF123 OIT3 NCSTN DERL2 SCAF8 TLR8 SLC68A1 CNOT6L IRAK1 BMP2K PIM1 RPA2 MIIP SPAG17 FOXO3 GCDH DPH5 NAT10 RGN DNMT1 GLRX2 KPNA3 HAUS6 SLC25A11 FBN1 SGSM2 CD59 HAGH TAGLN ZZZ3 PCMTD1 PGAM5 ODAD3 CHRNA7 RPL10 CRHR1 CELSR3 NDUFS8 ALDH2 TBC1D2B HERC2 APC2 UTP25 SLC25A22 ATIC MSRB1 SART3 IKBKB SMARCA2 UBN2 SPAG6 CYBA TMPRSS6 PTBP2 CCNA2 DLL1 ACE CARF MORC2 EARS2 NKX2-3 SPMAP2 MIGA1 DYRK1A SLC25A27 RACK1 FOXA2 NF2 UQCRC2 RS1 CKM SLC4A3 ARHGAP19 PCF11 MASP1 EIF4E RAB10 KAT6B TNNT3 DOT1L PICALM SF3A3 TNRC6A STIL MAP2K4 SLC26A11 INTS11 CLEC4A CTDSP2 GPN1 SERPINB13 CNBD1 CCDC146 FABP6 SLC38A9 STK16 RHBDL2 SMC4 SPATA13 CLCN6 CBX3 TNNC2 NDUFS2 AARS2 CDK1 PITRM1 FANCD2 BTBD17 PTPRD SLC6A16 USP36 NOTCH3 PLA2G1B PIK3AP1 TSPAN18 HSPA8 NUP98 ZSWIM8 CTNNB1 KDM4D MED17 IGSF9B PAF1 MMAA EFCAB10 SLC35D3 BARX1 PFN4 ATOH8 PRSS38 ZNRF1 INTS5 SUV39H2 MIER1 KLHL13 MYOM1 CDC45 DNALI1 PRMT1 PDIA5 PIGQ KIF1B DTWD1 SDHAF2 DHRS11 DYNLT5 RPLP2 POLE2 EFTUD2 ECI2 SLC6A7 PTCH1 SLC25A42 ELAVL4 RIIAD1 INTS1 BOC USP47 TUBA1B ABCG2 POLQ TSPEAR CWF19L1 FBXL13 SLC60A2 GSTM3 SLC7A7 DCK TMEM209 SLBP KCNQ5 RNF220 CRBN SLC7A9 PIRT ACTN2 ARHGDIB NME1 FKBP5 RHAG RFWD3 SLC9B2 OSR2 UTP15 NAA38 TSPAN15 TSNAXIP1 ABCA5 TSPAN1 RFC1 GPS1 PBK ARID1B RXYLT1 SLC23A2 RPL14 NCAPG PABPC4 MRTO4 MCRS1 LARS2 RGS5 HABP2 ADTRP BOK LPAR3 PPP6R3 IDUA SLC26A5 FRAS1 QSOX1 RSL1D1 TUBGCP2 HSD17B4 ASNSD1 CNOT1 RELN MBNL1 BNIP2 PNPLA6 HAND1 PPIH UTP4 MELTF CHAF1B RREB1 DLST LUC7L3 MAP2K5 COL6A6 RPS19 ITIH2 EIF4EBP2 SNUPN ERCC1 NPAS4 PLSCR3 INSR CNNM2 KLHL23 NLK FEN1 KLHL29 KDM6A URB2 SNX14 GLUL GTSF1 ATP5F1C PPT2 PRDM13 MEP1A ASH1L SLC39A12 CTSA MRPL14 SGMS1 HEBP2 GPC4 KLHL7 DERL1 GLUD1 SEMA3C TAF4B ASAP1 OSGEP SRF NRXN3 TAT ATP5MC2 RPS21 TRPC1 RAD18 PDAP1 ERBB2 LIM2 PLA2G4A RECQL RTTN RPS25 SEC61B MTFMT SETD2 ADD1 LITAF TTN ACP5 NIPBL SRFBP1 CASP8 NR5A2 OVCH1 FOXI1 MRE11 LRRC71 PRDM11 TRAPPC9 CTCF PI16 PRODH GSS MCCC1 RSPH9 SIK2 RTN1 MPP7 MMP2 RPS24 MBD2 PDHB NXF1 NDUFB8 PUM3 SLC61A1 CTBS GXYLT2 RPS3 ZNF521 PLXNA4 TPH1 NEDD9 AHR SLITRK3 ARHGEF3 STOM USP18 NUP88 CACNA1G CCKAR CHD2 DUSP6 MORN2 SH3RF1 CCNT2 CWC25 TTC29 KBTBD2 TTC36 PCNP TENT5C SLC12A4 MICAL3 ARHGAP5 RIC8B CDA ENPP1 MOV10L1 NIPSNAP3A CR2 MCPH1 SOD1 TEKT4 PRDM2 DHDH GRAMD1B HPCA RHBDL3 DPP10 ITLN1 TAF9B KIF23 ARRDC3 ETFRF1 NUDT19 CHSY1 EPHA5 LAMB1 FNBP4 TPMT HPGDS ZBTB8B ARNT WDR74 PTPN14 PEX16 RNF11 SCUBE3 RPL27 GALNT3 DNAJB13 ISCA2 EZH1 DYNLL1 B4GALT3 ENKD1 SIX1 IRX6 PIAS2 PPAT MADD ADAMTSL5 SLC35A2 IGF2R LRGUK PRC1 TLCD1 ERCC6 TTBK2 PRKDC TNKS SGK1 DUOX1 SEC23IP PABPC1L AFG3L2 SPMAP2L SLC16A8 YPEL5 NPEPL1 FRMD4B SLC22A16 ARL13B GGH PDIK1L PEX13 CIMAP1D CDH23 KEAP1 FMR1 PPP1CC GXYLT1 MAP3K9 BOD1L1 SLC10A2 CYCS NME5 SMYD5 DYNC2I1 ZC3H18 TEKT5 ARMC8 APMAP GTF3C4 FAM228B NALCN STPG1 FAM124A HYDIN SLC25A1 RPS9 ADGRD2 DCTD TEKT1 EHMT2 TOP1 RBM46 PROX1 MGLL SMAD5 NEDD1 FOXP2 TPPP OSBPL1A UPF2 NDUFB10 PRDM9 SMARCA5 CMTM4 RABEP1 CNR1 ARHGAP6 ZIC4 GTF2E1 HCFC2 GAA SDHB PDCD11 KRI1 TRIP12 RIC1 ENDOU CDO1 ZBTB44 DACH1 SUDS3 CELSR1 LRBA MRPS12 RALGAPA1 CPSF3 ODF2 SMARCC2 H1-0 TNIK KLHL18 GMPS ANXA6 PTF1A MZB1 XYLT2 TXNDC12 TEAD1 MBNL3 INTS12 SMG6 PACRGL RASL11B ABCC10 NDUFV2 NDUFB7 C1QTNF4 DDX39B SCAI TBC1D1 WDR36 ARL15 TMTC1 RCE1 SREK1IP1 ANGPT2 NID1 TP63 NEUROD6 LRWD1 PDHA1 TEX26 NME7 SBF2 UHRF1 PRDX3 RCC2 IGFALS GLRX3 HASPIN ATP8B4 NDUFA9 POLDIP3 PLPP6 ECT2 ZC3H12C MBTD1 ATP6V0A1 PSIP1 PRRC2C MPDZ DONSON KAT7 CSMD3 LGR5 HSPB1 VAMP4 RPL10A GNAL HIRA VPS45 XDH MORF4L2 PKP4 EXD3 TENT4B SPATA4 TTI1 CNTLN WIPI2 GAPDH QKI ATP8B1 MEMO1 ATPSCKMT SLC9A2 NDUFS7 COL12A1 DNAI2 SLC27A4 KANSL3 ELK4 ARFRP1 MCF2 CCDC74A PIPOX FCGBP TANC1 POU4F3 LAMA1 TCF4 MGST3 PTH1R CYLD SMURF1 LIN28B BBS4 NFYC LENG8 CHAC1 CNDP2 RBFOX2 NOC4L JAK1 ATF6 COL6A2 PXDN GPAM TUBA1A TP53 TNNT1 GART E2F3 TJP2 KCNA3 UTP20 SLC22A13 TDRD9 PPP2R3C PLD6 ZNF277 RPS26 ATP13A3 ACACA DNAH2 SLC15A2 SORL1 AGO4 DDX6 GSTO2 KANSL1L CSK PPP1R13B TDRD5 MEX3B BOP1 CD81 HDAC2 ATP5PF CPOX KMT5A HAL BOLA3 GAK POLR3A GSK3B LFNG UNC5B PRKAB1 BCHE FLVCR2 CTRC FCN3 TDRD12 XPO6 F7 SEL1L3 PHAX NOSTRIN DHCR7 MAP3K7 ABCC1 PUS7 ANGPTL7 DYNLT2B RPL27A RPL35 ASTL FRMD7 PIWIL1 PDCD2L ZFAND5 FHAD1 OGDHL GRK6 ADGRD1 AXIN2 FUS RPL11 BACH2 AQR CABIN1 HSPG2 TFAP2D RNF185 POLR3F SETD4 DDX31 PWP1 ACADS EDIL3 NDUFA13 HNRNPUL1 SNX7 PKHD1L1 ANKRD29 RPS27L TOP3A MRPL27 IGSF10 PRPF39 QTRT2 URB1 GLDC CERS3 EFHC1 ADGRG7 WDR93 SOX30 IDH2 MED29 RP1L1 FKBP6 GEMIN5 NEK8 CYTH1 SLC39A6 WDR83 SIPA1L2 SRD5A2 AKT3 UQCC2 COX6A1 MCM2 SPG7 ACVR1C NAV3 HNRNPR SMCHD1 DEPDC7 RPLP1 TIMM44 PTPRK ZCRB1 RPL35A MME DVL2 NKRF SMARCAL1 FTSJ3 ATR FAAH NDUFAF3 CASZ1 PPP1R37 ZNF335 FEZ2 PRP4K SAXO4 ADAMTS3 FOXN3 DDO SLC25A10 PGBD4 LMBRD2 EGR1 SSTR2 ISCU U2SURP SLC4A11 MCM7 ISL1 EPHX4 BAP1 SEMA6A MYD88 MMP26 LAMA5 MFAP4 NCR3LG1 SLC25A48 FAU RBM33 MPHOSPH8 AMT YME1L1 SUPT16H AFMID PYGO2 HELLS CALML3 OSBPL6 RNF4 ERICH6 CREG2 ZCWPW1 TNNC1 CCNB2 CDK7 CDH18 RAPGEF2 ZNF384 CLDN7 CNOT2 ITGB6 TNC AHSA1 CAB39 IDH3G PTPRG BTAF1 TMTC2 GLIPR1 ATL3 NSMCE4A GLRX5 MAGI2 OTX2 R3HCC1 RGS14 GALNT12 JRKL DIMT1 INTS2 DNMT3B SOCS6 USP46 ZDHHC7 SLC5A7 RAD54L2 FAR1 PRMT6 KAT8 AEN RUMY1 MAD2L1 POGZ CACNA2D4 LBP TICRR TP53I3 MFGE8 CORIN DOP1A SBNO1 UQCRFS1 DHX34 PAPOLG LARP1B PHOX2B TBCE FOXQ1 COPZ1 GDF11 GHSR DDB1 PPWD1 FGFR1 SLC22A5 NUAK1 ACOX1 SERPIND1 TTC32 NUSAP1 GOT2 MAP3K2 PSTK NOTCH2 GEN1 ABRA REPS1 GNL3 PDCD2 SRSF4 GPR84 TBX1 UCK2 CKMT2 CSNK1A1 HENMT1 PRSS12 MRPL17 NAB1 GATAD2A RECK ASAH2 ABCF1 ONECUT1 STARD3 SLC25A4 PINK1 SLC16A12 NPC1 GJA10 PRPF4 TMEM26 GATM DDX54 DRC2 MDN1 SH3KBP1 FLRT2 DNAL4 F13B SCMH1 WDR76 CDC42 SMTN TMEM164 PPM1G CUL1 KMT2A PISD PEX5 ANKRD39 MTA2 ARMC3 GGT7 EPN2 SPRTN ADCY5 PPFIA2 PCGF1 KLKB1 TMCO4 TTLL8 CFAP58 FZD5 TLCD4 RIMS2 OSBPL10 RPL3 ASPM MMP9 RBM27 UROD ETFA PTEN TLN1 SLC30A1 CFAP45 MKRN1 USP20 AKR1A1 HORMAD1 STXBP4 TNFRSF19 GFM2 TRIO NUP107 API5 HIPK3 HNRNPLL SNRPA MEIS2 NOM1 P4HB ELSPBP1 CSPG4 DBH SERPINI1 TPO C4BPA STAG1 ZMYND19 IKZF2 JOSD1 FKBP1B RPS5 FAF2 DNAJC4 POLD1 TOP2B ETHE1 NUP153 RPL32 SMARCD3 ANKRD42 TANC2 MDGA1 STYXL1 HOXD12 SAMHD1 LEO1 ADGRL2 NDUFA10 AGXT2 NOXRED1 USP39 PLCH1 LAS1L RNF146 DRC11 KMT2E CDC7 DOP1B MUC6 NOL10 RAVER2 RPA1 UBE2R2 VAMP2 KLHDC4 AIFM2 SMAD2 CAD VWA3A PLBD2 ROR1 CAMK1G CC2D2A RBMS3 CIMAP1A NCAPH GJC1 SLC6A4 BRPF1 KLF16 ATP5PO SP7 TMEM45A PHRF1 BOLL TIMM17A MORN1 TET2 SAMD4B ASRGL1 NOP2 MEPCE SRD5A3 PRSS3 NCOR1 NDUFA8 TSEN54 TASP1 DYNC2H1 SRR SF3B1 RPL8 HNRNPK SEC24C CDC5L PCNX1 FUT9 RETREG2 OBI1 ERCC2 CHEK2 CSDE1 CASC3 PSMA1 USP6NL UBE2I IDH3B CA14 FBXL15 TPBG PHEX SHE TRABD2A MAP3K1 SPDYA GDF1 ELAPOR2 PIWIL2 XRN2 RTF2 NEB MDH1B CRHR2 PHLDA3 TIMP3 CXXC4 CA4 APP ACP1 CARHSP1 BORA NDUFB9 ZMYND8 TMEM150B SPNS3 RPS13 CD109 UNCX TES KCNJ6 PSEN1 NUP37 CLDN2 SPATA17 SFSWAP ATF3 FUCA2 NTNG1 VWF ADRB2 DCTN5 AKAP14 VASH1 IPO5 SLC45A3 RGS22 INTS9 CAMK4 PRMT9 ZBED4 NUCLEOLIN PPIL4 FCHO2 DDX20 ARHGEF11 LRRC34 G2E3 CIMAP3 SH3PXD2B CRYAB MNS1 ANKRD66 SLCO4A1 PPIF OTUD4 C2CD4A RPP38 MYO1B NOP58 PRELID3A EPRS1 SLC35F1 NCBP1 PRKACB GATAD2B FYB1 SUZ12 SFTPD HOXA13 PRIMPOL RPS12 ATXN2L RPS17 LANCL1 CELF1 TONSL CDC23 UBR3 LDLRAD2 WNK3 AMPD1 SIK3 SURF6 MPND RGS7 NOL9 BCAT1 PRR14 TTC13 SPATA18 ATRX LOXL3 MEGF6 DGCR8 BRD3 POLR3B DUSP11 RSPH3 PHF19 CRELD2 MMP13 RPS6KA5 TRRAP MACO1 MRPL53 ATMIN CHRM5 NUMB VRK1 SI KIF13A COX6B2 SLC49A3 RPS14 MTREX RTKN2 TSTD1 PLA2G6 MAEL POLG IRF4 KLHL2 WAPL FGL1 DRC9 LRRC23 TLR9 CD82 UNC80 EED RNF157 PAMR1 USP53 ATP9B DDX55 CYRIA FUBP1 OMG CFAP221 NDST2 IGDCC3 CACTIN CBX1 DDX4 FOSL2 PDSS1 FOXF1 LRRC51 TTK GMEB1 FKBP8 MPV17 SCYL2 RAB11FIP2 DNAH7 CARM1 MGAT5 ABCC5 SELE CFAP70 RAN AFG1L AP1G1 UCP2 YLPM1 CACNB2 GAS2L1 TEKT2 PKD2 B9D2 CSTB TMEM169 LYVE1 WDR81 FUT8 ARL1 QDPR MAN2B1 ESRRG MARK2 TMPRSS11D DDX27 TPX2 SURF2 IPMK ARHGAP32 SLC7A2 RPS18 ANGPTL1 SPEN MAPDA HEXB GJB1 PIDD1 PLEKHG7 DDX10 LPGAT1 FRRS1 DHX37 ENPEP SYT15 SMG1 RNASEH1 SLC20A2 FAT2 TARBP1 RAPGEF1 NUDT17 CFAP210 MAP1LC3A ADAMTS9 FZD1 HTR1A FOXK1 LIG1 CENPB HOXC10 EXOSC10 NOVA1 RPL36 CCDC166 PUS1 CCDC12 NDUFB5 NAF1 SLC10A7 RCC1 ARSB SDHC AGRN FGFRL1 CYB561D2 TOMM22 LIN54 CAND1 LRRC4C SNAPC4 DRC1 PRPF19 MSL3 RBX1 GOT1 ASCL1 TMEM47 NOP56 PITHD1 NDUFS6 RIDA ERCC6L FABP4 CYP4B1 MATN2 UBE3D DCBLD2 DDX41 ZAR1L RPS20 TRIM55 DNAH1 GRID2IP DDX18 STX1A TMTC3 AFF4 SDR39U1 UBTF DDX46 PLCG2 SUPT6H SRRT RIT1 TMEM222 HOXB1 CLEC3A PAK1 RARB SLC18B1 PFAS SPMIP8 TJAP1 SFXN1 NDUFAB1 RNASEH2A MRPL36 SCPEP1 BRSK1 UBXN1 H3C13 PTRHD1 SDF4 AFDN AMPH MCM3 C3AR1 HDAC8 DDX24 SDCCAG8 PDE8B SIRT1 ANKAR SMS RNF168 TCERG1 EMG1 XPO1 ACVR2A CD207 GLYR1 POC1A ATP5F1D NTHL1 RASSF5 SLC29A3 RPS16 NDUFS1 PRKAR1A MRPL42 GDPD4 ACTL6A NFU1 KPNB1 ELOB GRB2 SMG5 MPC2 PAM KMT5B NDUFS4 PRSS23 XPOT PODN CNTN5 SNRPA1 GMPPB CNIH4 KDM2A CHST1 AK1 RNF44 TWSG1 RIBC2 MAB21L1 NUP160 WEE1 HMCN1 ANGPTL6 TNXB ENC1 MIMS1 MCM9 SLC5A8 WAC NCAPG2 TXN ALPL HCFC1 IGF2BP3 SMARCE1 REV3L VPS13D PIGP TMEM232 METTL13 EFCAB6 AASDHPPT EEF1D ALDH7A1 PAN3 SERAC1 DKC1 BET1 RPS6KA1 CLDN14 SIGMAR1 PHF12 POMK ATP2B1 SPAST VIPAS39 CDC25B SIN3B LETMD1 WDHD1 RPL13A SFPQ NHLRC2 KLHL24 ANGPTL2 THOC1 MARF1 CFH MED23 SULT1C2 GULP1 MEF2A PLA2G10 NFKBIL1 MRC1 CBR3 ATP5PD CYB5D1 EBNA1BP2 DNAL1 A1CF RALGPS2 CCDC174 MAMDC2 DNAH11 KIF12 NUP214 SPA17 ABCA12 MYO1D PPP1R12A SLC25A21 MED28 CRAMP1 PRPF40A NCF2 CES5A EFHB POGLUT1 PPP4R3A DRC8 ITGA6 PLCB4 RRP12 CNOT3 TDRD1 SNRPD2 JMJD1C TFDP2 TDO2 MDH1 RBM7 BICDL1 NKX6-1 PCSK2 PPIB NVL FAM167A STK10 LSM14A POLD3 CLIP2 MDM2 CAPN6 PIF1 CTNNBL1 ALOX5 LCLAT1 OGA PALS1 MYPN DYDC1 CCNB3 ANKDD1B GABARAPL2 NFATC2IP SLC43A3 TRPA1 ACTA2 SLC12A1 ASCC1 OTUD5 ODAD2 RPL18 SCUBE2 SPAG7 DRC4 RNF17 TARDBP UPP1 MIOX TBXT ZC3H13 SLC6A14 PTPRA PKD1L2 SLC6A15 ESPL1 AK9 NFE2L1 ASB1 OPN4 ANKS6 ANP32A SCYL1 ENKUR RBL1 ATP5PB KARS1 TLE4 TUT1 POLR2A ARHGAP25 ETFB SWI5 PRKRA NRP1 ADARB1 DSP GALK1 CSMD1 TBC1D31 CDC73 GLI3 MSMP PRSS22 ZNF474 CNFN RRM2B SEMA6D ZBTB35 KDSR NEK10 SLIT2 CCN1 CREB3L2 TMEM236 KDM4B TMEM181 DLAT POLR3C LRRC1 SPATS1 YIPF1 HID1 CCND1 TACC3 PTTG1IP XKR4 IKZF5 RSPH4A GIT2 RAD21 NACAD QRSL1 RAP1B COX5A CFAP46 CHP1 ZCCHC24 MOXD1 AGAP1 SPIC RRP1B RMND5B BRIP1 EIF4G2 RNF2 MYL7 DRAP1 GTF3C6 ADAR MKI67 FOXH1 ADCY8 ADGRA3 DROSHA WIPI1 BRD10 IGHMBP2 CCNK PAX9 PES1 CLDND1 ACAT1 PFDN2 CCNB1IP1 CREB1 NDUFA12 HSBP1 NUP50 SPO11 RGMB CPEB2 DRC12 WDR33 BMPER TEKTL1 KLHL27 SHMT1 PAH CCDC63 ZFAND2A PACRG ARHGAP18 TNN ZBTB48 PIK3R3 TEX9 SNRPC TLR6 MYH3 TRERF1 FGF20 TENM2 FAM199X NRP2 GAPVD1 NDUFB11 TPI1 SLC39A10 SOWAHA F5 MTNR1A KHDC4 CPEB1 LRP5 SLC28A3 NR1H4 EPC2 COL22A1 CD209 TFAP4 PI15 OTOP3 TTLL11 HSD17B10 SCAF1 SYNJ1 DMRTA2 SELENON ANGPT1 NLRP3 GNAT3 SRSF9 MECOM SLC22A15 TOGARAM2 RPL15 SRSF7 CTRL SLMAP KREMEN1 DNASE1 PUM2 CCDC89
Column: 41598_2023_47429_MOESM2_ESM.xlsx-Supplemental_Table_21-Unnamed_24
Caption: on the previously estimated genome size of 602 Mb (± 173 Mb))22 (Supplemental Table **S1**)  Supplementary Tables

Genes (84): GRB2 GSK3B GJB1 MARK2 HNF4A IGSF10 FOXF1 SERPIND1 SLC44A2 ACVR1C MGST1 SLIT2 CSMD3 RNF38 SNRPD2 WNT16 DDX4 UNC5B TRRAP ADAMTS9 ACTA2 NOTCH2 SLC25A4 ASB1 RBBP5 TENM2 ANGPT1 TLR5 CBX3 SIK2 SLIT3 CACNA1C JAG1 PLA2G4A PLEKHA2 B4GALT3 ITK SPO11 SRD5A2 DROSHA PIWIL1 PTCH1 NR5A2 PABPC1L HSF2 MAP2K1 MAT1A FOXA2 RBM19 NFYC NUDC DMRT2 EIF2S2 TLR3 H2BC3 PKD2 RHOA HDHD5 RET CDT1 LSG1 SRSF9 ZIC4 LFNG TNR CACTIN SIX4 PAX7 PDHA1 RTF1 PITX2 TBX3 TCF7 ROR1 HSD3B7 CCNK FZD4 ITGB6 MORF4L2 PUF60 SLC25A3 WNT10A SOX2 FZD6
Column: 41598_2023_47429_MOESM2_ESM.xlsx-Supplemental_Table_19-Unnamed_23
Caption: on the previously estimated genome size of 602 Mb (± 173 Mb))22 (Supplemental Table **S1**)  Supplementary Tables

Paper: PMC10686999 (part 1 of 4)
